Paper: PMC13557957
Source: Rummagene, which extracts columns of genes from supplementary tables. Genes are given as human symbols even where the study used another organism, and not in the table's order.

Column: Table3.xlsx-S3-Supplementary_Table_S3_Immune_cell_specific_gene_signatures_and_corresponding_immune_categories
Genes (768): P2RY14, HSPA6, PORCN, TMBIM6, LONRF3, ELMO2, LIPA, TRIB2, SMAD4, HIVEP2, CD4, RPS9, PDIA4, MGAM, STAP1, EIF4A1, GATA2, TNFAIP2, CD27, RUBCN, LAMP3, CLTB, SYNM, PROK2, MICA, IGSF6, TBX21, UPP1, GPX1, CFHR3, GLUD1, RETREG1, SIRPG, YBX2, VIM, F12, ANK1, TLR9, MC5R, CLEC1A, METTL21A, FCGR2C, COL4A1, GM2A, SIRPA, NCR2, CD300LB, ACADM, HDAC9, TCL1A, IL23A, FERMT3, GPR18, MSRB1, TIPIN, GATA3, CTPS1, KRT23, FCGR3A, ATP5F1A, IVNS1ABP, CD160, EXOC6, CCDC88A, ANXA5, CSF2RA, AMT, TIMM13, DAB2, MAN1B1, FUT5, STX4, GPR183, FKBP4, LGALS1, AKNA, BASP1, CD52, C3AR1, PDPN, UBASH3A, RAB1A, PTRH2, CXCR4, IL17F, MMP15, CLIC3, GZMK, CD48, DUSP6, FADD, FUCA1, CDC25C, THUMPD2, CTSS, CD63, HSD11B1, SAV1, FRAT2, PSAP, CD86, GLIPR1, FFAR2, AQP3, DOC2B, FCRL5, MAGED1, DAZAP2, CCL21, CD3E, PTGES2, CPA3, F11R, SLC15A3, FES, DGKH, PILRA, FCGR2A, PRSS23, IL5RA, ITGA4, HLA-DMB, CLEC4C, CXCL1, ATIC, CETN3, DARS1, CEACAM3, FUT4, DUSP14, MFAP3L, SIGLEC1, CYRIA, HLA-E, GPR65, RALB, CSTB, TAL1, CCNA2, CXCR2, SP100, ASGR1, CD68, KRT80, ATP5MG, RHOA, CCR2, CSF1, HVCN1, LCORL, RRAGD, HLA-DOB, BACH2, CASQ1, NCOA4, COX7A2L, IL17RC, CD14, AHNAK, FLT3LG, ATP6V1A, CD69, IGFBP5, TNFSF14, AQP9, KIR2DL1, NRP1, CD96, PDCD6, PHLDA1, RUNX2, ARHGAP15, RPS7, ADGRE1, CCR7, DAB1, CD83, NOTCH3, GATM, PSAT1, APOL3, CFL1, FCGR1A, CD109, HIGD1A, SIGLEC8, COL5A3, P2RY10, SERTAD2, CRTC3, LDB3, FGF18, HDC, SLC25A37, B3GALNT1, SLA, ITIH2, KIR2DS2, ACAP1, S100A12, IL17C, METRNL, FOSB, MYC, ADCY9, MICAL3, CDA, REPS1, CD70, BTNL8, STAC, TYRO3, PSMC4, ICAM2, FCRLA, SRA1, IL1RN, FPR1, ADAMTS12, ITGB4, ARHGAP10, IL26, CD151, SETD7, RBMS3, NR4A3, ZAP70, RNASE3, GMPR, SIK1, LRP1, CREB5, ZCCHC2, LMNB1, PDE4B, SLC7A7, INKA2, LAMP2, SIGLEC5, DYNLL1, EMP1, NUCB2, CAVIN2, ENTPD5, FZR1, CA2, WNT5B, TMED2, CD2, CBX6, DDX17, DRC2, KIF11, GFPT2, MMD, LGMN, S100A9, CCNB1, C2CD4A, CD55, RAE1, GPR137B, CD300LF, KLF5, BTN3A2, CASP3, VNN2, CD33, ZEB2, RCSD1, DUSP2, CD19, MLST8, SPIB, ATP5F1B, GIPR, CCR5, SIGLEC7, HUNK, SLAMF9, NFATC2IP, CLECL1, AXL, NAA16, FCER1G, LILRB5, PKM, BLK, BTN2A2, CDHR1, ACTN4, CYTH1, GREM2, PNPLA6, KIRREL3, OSBPL1A, ADAMTS3, CCL18, CAMTA1, CFLAR, TNFRSF10C, ACTR3, RPS24, PGGHG, MBP, FGF2, ITGAL, ADGRE3, KLRC1, RNF125, IDH3A, CHST15, GDE1, RPL37A, PDCD1LG2, EGR3, HDGFL2, NKG7, PNOC, KIR2DS5, SPCS3, OFD1, CDH3, DLC1, KIR2DL3, ITGA2B, NTRK1, TIGIT, PRC1, PTGDR2, EXOSC9, UBA52, AHSA1, SFXN3, B3GAT1, DYRK2, NPL, KRT86, SAMSN1, SLC35B3, DHFR, MPL, PTGS2, CCL13, EVI5, TOGARAM2, ZCRB1, TOX4, FCRL6, CD47, SIGLEC6, HLA-DPA1, SCG2, LRRC42, INPP5F, C1orf54, KLHL7, CXCR6, CEBPA, CALD1, TMPRSS3, XPO6, MOCOS, ST3GAL6, CD6, GNLY, KANK2, ALDH9A1, CD207, PIK3IP1, SNURF, HAVCR1, IL32, HAPLN3, RAET1E, COL4A4, MICB, CLIC2, CD84, CLCN5, FTL, STEAP4, NUF2, LSP1, DCAF12, LTK, CASP5, CLEC10A, CTSZ, SLC6A4, PTGS1, CCL4, C1QC, HSPB6, PDGFRL, CD36, KNTC1, SIT1, LTC4S, BIRC5, IL18BP, IL17RE, TNFRSF1A, IFI16, MARCO, CSRP2, ANKRD22, ILDR1, CMKLR1, IL17A, STAB1, GSS, IL17RA, CREB1, PTGER2, DDX55, BMI1, SLC18A2, VCAM1, CCL3L1, ARHGAP25, CRYBB1, TREM1, RDX, CNR1, FCRL1, ST8SIA4, CNPY4, ADAM8, PRDX1, MDH1, ELMOD3, HAL, DACH1, GNG7, C5AR2, TXNIP, ABCB1, TACSTD2, FRMD4A, UQCRB, S100A4, GRIN1, UPK3A, CD302, RNF128, FABP5, ACTG1, USP9Y, CRTC2, SH2D6, AIM2, GABARAP, CD59, NCR1, NIBAN3, DAPK1, ICAM3, EXO1, BIRC3, ASB2, FCRL4, IRF1, GPT2, GZMA, LCK, GSTA4, L1CAM, ATM, CREB3L4, CYBB, CCL26, TPK1, FYN, ALOX15, FBXO30, FCAR, CD101, CD180, CTSG, LAMC1, CYLD, DLEU7, IL2RB, ARL1, TREML1, CHST12, BCL2L1, MNDA, GNAI1, KIR2DS1, GBP3, HS2ST1, THBD, PARVG, NCAM1, HLA-DPB1, KLRG1, SEC14L1, MMP25, CD200, CD40, SELE, FASLG, P2RX5, FPR2, APOBEC3A, IRAG2, SH3KBP1, CSNK2A2, KLHL21, SIGLEC9, CTSD, RETNLB, CD38, LILRA5, IL10RB, FCGR2B, IL21R, IKZF1, BCL11B, IFT80, AKR7A3, GZMH, CCL20, STAT5B, CCL3L3, DPYD, GPRC5C, TREML4, ETS1, FCRL3, KIR3DL2, BZW2, ABTB1, CENPF, KIR2DL2, CXCR1, RAB27B, XRCC6, PDE6C, TRAF3IP2, NFKBIA, ATP10D, GPSM3, HLA-DQA2, CPM, NCF1, CSF3R, NDUFB9, SELL, CSE1L, ULBP1, SMCO4, MAPK7, DEPDC5, TNIP2, FST, LIME1, SDCBP, IL34, KIR2DS4, CTBS, CARD8, SKAP1, S100A8, RTKN2, MRC1, CSTA, PLA2G4A, MS4A1, NOL11, CCL1, ABAT, CYP27B1, CD37, TNFRSF11A, PHRF1, VNN1, FZD2, MAK, CCL23, TEX264, GPR27, IL3RA, C5orf15, TRAT1, TLR8, TFEC, ENG, CYP27A1, TRADD, SPP1, HK3, PELO, ERBB3, BCL6, ITGB1, RNF141, TAGAP, RYR1, GZMM, CAPZA1, HSPA4, CHRM3, TNFRSF6B, DLL4, PKD2L2, SIGLEC14, GASK1B, ABCD1, RGS16, CD72, CNR2, KLRF1, CCL14, NME8, HNMT, FGF7, CR2, RAB38, STAT5A, MS4A6A, CFP, GEMIN6, CD53, EMP3, ALDH1A2, AIF1, CDKN3, KDM4C, PTGIR, CLEC9A, CD7, BST1, TNFRSF17, CSF1R, FSTL1, OGT, CD79B, HRH1, IFITM2, CLEC17A, FOSL1, GRB2, LAIR2, CCR9, ISM2, HELLS, ENC1, NEFL, GLS2, CEACAM8, ITGB2, CDK5R1, FURIN, BBS12, CLEC7A, CD300E, EIF1, ADRM1, CMA1, DAPK2, HS3ST1, TREM2, HTR2B, PLAU, UBD, HLA-DQA1, ESCO2, IGF1, CSF2, CD22, DAXX, EZH2, BCL2, DBNL, ABHD3, CLEC5A, ITGAM, PDCD1, TRAF1, B3GALT2, MARCKSL1, TSLP, DPP4, LST1, EIF3M, IL4R, CCNA1, DAPP1, CLEC4A, COL23A1, ACP5, ASGR2, FCGR3B, DOCK9, HEY1, IARS1, DNAJC12, CDH2, AKT3, RARA, PLEK, CDK5, F13A1, FABP1, CCT6B, FN1, MPZL1, SOX5, CD8A, CDC7, CDC5L, CRTAM, AICDA, RNASE2, C1QB, GPR25, CD3D, FCN1, CNPY3, MINPP1, GUSB, AHCYL1, RRP12, IL12A, MS4A2, FCRL2, GAB3, RGS1, CD209, ENPP1, IGF2, MYL6B, FCER1A, SIGLEC10, ABCA1, CD3G, MMP12, KIR3DL1, C1GALT1C1, BST2, NRP2, ADA2, WIPF1, ADAM28, SORL1, CAPG, ATP6V1B2, C1orf162, ITGA9, FOXP3, PQBP1, ADAM12, C2CD4B, NOS2, ALCAM, ALDH3A2, BRIP1, LRRC32, CCL5, HOXA1, AHCYL2, ITK, SELP, CD1D, AMPD2

Column: Table3.xlsx-S7-Supplementary_Table_S7_Co-expressed_genes_within_the_brown_module_identified_by_WGCNA
Genes (394): STAT3, AKAP19, ATP13A1, FGFR1, SEC22C, MAP3K4, DPM3, BBS4, MAD2L2, BZW2, UTP23, ZNF212, CERK, GPATCH2, ARHGAP27, CDCA5, COG1, VKORC1L1, OSGIN2, NOL11, ARMCX3, PLEKHB2, IPO9, ZNF292, HIGD1A, ABHD2, DPCD, SPATS2L, FAM120B, TMIGD2, ATG3, AGBL5, PRDX2, COMMD1, DPM2, KANK3, LMF2, GPR171, MCCD1, ZNF655, SIPA1L2, EPS15L1, PLAGL1, ANKRD44, WIPI1, GRB10, COX19, PTOV1, BNIP1, MRPS6, PUS1, LEMD3, VIM, CSF2RB, ZNF587, TMED5, TAF1C, USP30, ITK, PTAR1, MGA, TRAPPC4, SERINC3, NDUFB2, UTP3, SCAMP2, TLR5, NAP1L1, ABTB1, HAUS5, LY96, LY6D, NPC2, EIF4G2, SKP1, KRTAP10-3, KATNA1, CBR4, PLCG1, NDUFV1, KLC4, BRIX1, TUBA1B, HACD3, PLTP, TRIM38, BOLA1, PGGHG, RASL11A, ENTPD1, TMEM39B, SLC5A6, CRYBB2, ZNF664, PELO, YIPF7, TMEM45B, GTF2F1, MOB3A, VPS9D1, ARRDC2, BANP, BCL2L1, AZI2, NUP188, THOC1, RANBP2, KCNJ11, RD3, TVP23C, LRRC28, ORMDL2, MXRA7, HPS5, RIN1, CD248, TMEM165, PKP1, VEGFA, RABGGTA, SHROOM3, PEX2, SMC4, TLE4, CCDC88C, SMC2, USP19, WSCD1, OLIG2, PIGT, LMNB1, ZNF324, CAPN1, DPH5, PLCL1, TCF7L2, ZNF875, BLOC1S1, TMEM121, APOM, LDAF1, MYO5A, NNMT, KCNJ12, CLEC5A, EZH1, ATP6V1D, MACF1, THEMIS, ATP1B2, ATG4C, ALPK1, BTNL9, ZDHHC20, SECTM1, KATNB1, USP4, ATP8B2, CNDP2, ARHGAP9, TMPRSS6, MYO9A, FAM110B, UBE2Z, HOOK3, TRAPPC6B, UVSSA, SORL1, GEMIN5, THAP5, LRRC8B, FTSJ1, VPS33A, SNX12, TCF20, TRIM27, PRR5, ZNF410, AIRE, ITPK1, AASDH, OAS3, PTGDR2, CASP7, NUP58, GFRA2, ZNG1E, ASPHD2, PDIK1L, TCF12, KIFC1, PJA1, TFDP2, SEMA3B, CARHSP1, STK39, RIC8B, DPP7, POU2F2, WRAP73, PLXDC2, ARFGEF1, UBA3, HSD3B7, NDRG1, CYP4F12, TOX4, MRPL16, LDB3, SCIMP, ZMIZ1, ZNF805, FAHD1, TPRG1L, PTPRO, PRR14, GBP1, NAMPT, CTNNA1, TRIM26, SNRK, CERS5, CACYBP, ODC1, KLF11, KIAA0319, FMO1, R3HDM2, CPAMD8, FICD, EXOC8, COXFA4, PPP1R14B, SHOC1, RFC3, ZNF395, RPS4X, CHI3L2, MAD2L1BP, CYREN, CTNNBL1, UBR2, SUGP1, WDR31, KBTBD7, PLPPR2, MKI67, CLEC4D, TMEM45A, IFIH1, POLR3GL, ZNF566, CHD2, LRRC41, TCEANC, MLXIP, ERCC4, GTF2F2, SPTBN1, LPXN, EXOC7, COL4A6, SLC29A2, IQGAP2, ERGIC3, TNFRSF10C, CNOT6L, RAB3GAP2, PSMA6, COQ7, CYB5R2, HMBOX1, XPOT, STEAP4, MRPL13, WNT3, EHD1, TM6SF1, NUP98, UXS1, ST8SIA4, FOXC1, LYPLA1, TRMT13, TSPAN4, RCOR3, RSRC1, B4GALNT1, IKBKE, MPC1, SPNS1, MYNN, NDUFA5, PDK1, TRABD2A, FAM3B, MED1, MRM3, SREK1, ESD, PCSK7, RTL8C, CSDC2, CNOT10, IFI16, NFATC4, S100B, CCNT2, SMTN, PSME3IP1, HDHD5, NAGLU, LAPTM4A, FADD, OR51D1, ACP1, STAM, INSR, MOB2, ASPG, HR, VPS11, BCKDHA, CXADR, SINHCAF, DHX8, ITGAM, TALDO1, BRD7, NPM1, CAPN5, RUFY2, RAD23B, METTL3, SYNJ2, CSTPP1, H2AX, SMC3, MLX, ILKAP, SDHAF3, SMAP1, BLOC1S4, UQCRFS1, SNX19, DIABLO, SLC35B1, EXOC5, CASP1, CFAP20, RAB11FIP1, RHCE, MFF, TFCP2, YIPF1, DCPS, SLC18B1, SMIM12, PPIF, NDUFB9, TAF10, ZZEF1, ZNF467, GLUD1, NT5C3B, GUSB, C1QTNF8, MON1B, ATP6V0A1, ADRM1, KARS1, NAIF1, KCNAB3, TTC33, SNAP47, RFWD3, DCXR, PRMT2, EXOSC1, TMED2, ITSN2, NEMP1, PMPCB, IFIT3, SAAL1, SEPSECS, PTEN, SLC39A5, METTL2B, SH2D1B, HS2ST1, WDR77, PTAFR, INTS8

Column: Table3.xlsx-S9-Unnamed_1; Table3.xlsx-S10-Supplementary_Table_S10_SHAP-based_feature_importance_scores_from_the_XGBoost_model
Genes (118): TLE4, KANK3, LRRC28, PTEN, DCXR, UTP3, EZH1, SLC5A6, BTNL9, CDCA5, TAF10, SMC3, HSD3B7, CDK11A, PELO, TTC33, POU2F2, CYB5R2, FICD, GTF2F2, FOXC1, COX19, NTN3, TRAPPC6B, CHI3L2, KIFC1, VPS11, MACF1, BCL2L1, TLR5, ZNF467, MAD2L2, CTNNA1, KATNA1, HOOK3, TAF1C, TALDO1, RAB3GAP2, KCNAB3, PLCL1, WDR77, LPXN, OSGIN2, GLUD1, SPNS1, COQ7, SPATS2L, ATG4C, RAB11FIP1, NNMT, MYO9A, SEMA3B, MED1, CXADR, ZNF395, PLXDC2, PRR5, UXS1, BRD7, PPIF, STEAP4, GBP1, CDK11B, PLAGL1, ITK, FMO1, UBA3, RSRC1, SH2D1B, ATP1B2, UBR2, MFF, LY96, CCNT2, PEX2, SLC39A5, IKBKE, CHD2, APOM, VEGFA, XPOT, NAMPT, CNOT6L, VIM, TNFRSF10C, TMPRSS6, WNT3, HMBOX1, MLXIP, NAIF1, KLF11, KATNB1, SMC4, SORL1, COG1, RIN1, EXOC7, EXOC8, TOX4, TCF7L2, UTP23, UBE2Z, SERINC3, TFDP2, TRIM27, RANBP2, PRDX2, POLR3GL, NAGLU, PRMT2, VPS33A, MYO5A, SMAP1, TSPAN4, ARMCX3, ATP6V1D, MAP3K4, DHX8

Column: Table3.xlsx-S11-Supplementary_Table_S11_Genes_retained_by_LASSO_at_the_selected_penalty_parameter_and_their_regression_coefficients
Genes (29): CDK11B, SH2D1B, KATNA1, COG1, TTC33, NTN3, CDK11A, KLF11, SLC5A6, MAD2L2, EXOC7, POU2F2, TSPAN4, SMC4, TAF10, ATP1B2, SPNS1, KCNAB3, BCL2L1, NNMT, FOXC1, CHI3L2, TRAPPC6B, IKBKE, POLR3GL, ITK, KANK3, GBP1, PTEN

Column: Table5.xlsx-Six_gene_formula-Fixed_six-gene_RCD_score_formula; Table5.xlsx-Monocyte_contribution-Weighted_contributions_of_the_six_model_genes_to_the_monocyte_RCD_score
Genes (6): COG1, POLR3GL, SLC5A6, MAD2L2, SMC4, EXOC7
